Paper: PMC11541717
Gene lists read by software from the paper's tables and supplementary files (Rummagene). Names were converted to human gene symbols, whatever the organism studied; row order is not kept.

Column: Table1.XLSX-Table_S1-Table_S1_Senescence_gene
Genes (412): A2M ABL1 ACVR1B ADCY5 AGPAT2 AGTR1 AIFM1 AKT1 ANG ANGPT1 ANGPTL4 APEX1 APOC3 APOE APP APTX AR AREG ARHGAP1 ATF2 ATM ATP5PO ATR AXL BAK1 BAX BCL2 BDNF BEX3 BLM BMAL1 BMI1 BMP2 BMP6 BRCA1 BRCA2 BSCL2 BUB1B BUB3 C1QA C3 CACNA1A CAT CCL1 CCL13 CCL16 CCL2 CCL20 CCL24 CCL26 CCL3 CCL3L1 CCL4 CCL5 CCL7 CCL8 CCN2 CCNA2 CD55 CD9 CDC42 CDK1 CDK7 CDKN1A CDKN2A CDKN2B CEBPA CEBPB CETP CHEK2 CISD2 CLOCK CLU CNR1 COQ7 CREB1 CREBBP CSF1 CSF2 CSF2RB CSNK1E CST4 CTF1 CTNNB1 CTSB CXCL1 CXCL10 CXCL12 CXCL16 CXCL2 CXCL3 CXCL8 CXCR2 DBN1 DDIT3 DGAT1 DKK1 DLL3 E2F1 EDN1 EEF1A1 EEF1E1 EEF2 EFEMP1 EGF EGFR EGR1 EIF5A2 ELN EMD EP300 EPOR EPS8 ERBB2 ERCC1 ERCC2 ERCC3 ERCC4 ERCC5 ERCC6 ERCC8 EREG ESM1 ESR1 ETS2 FAS FEN1 FGF1 FGF2 FGF21 FGF23 FGF7 FGFR1 FLT1 FOS FOXM1 FOXO1 FOXO3 FOXO4 GCLC GCLM GDF11 GDF15 GEM GH1 GHR GHRH GHRHR GMFG GPX1 GPX4 GRB2 GRN GSK3A GSK3B GSR GSS GSTA4 GSTP1 GTF2H2 H2AX HBP1 HDAC1 HDAC2 HDAC3 HELLS HESX1 HGF HIC1 HIF1A HMGB1 HMGB2 HOXB7 HOXC4 HRAS HSF1 HSP90AA1 HSPA1A HSPA1B HSPA8 HSPA9 HSPD1 HTRA2 HTT ICAM1 ICAM3 IFNB1 IGF1 IGF1R IGF2 IGFBP1 IGFBP2 IGFBP3 IGFBP4 IGFBP5 IGFBP6 IGFBP7 IKBKB IL10 IL13 IL15 IL18 IL1A IL1B IL2 IL2RG IL32 IL6 IL6ST IL7 IL7R INHA INS INSR IQGAP2 IRS1 IRS2 ITGA2 ITPKA JAK2 JUN JUND KCNA3 KITLG KL LCP1 LEP LEPR LMNA LMNB1 LRP2 MAP3K5 MAPK14 MAPK3 MAPK8 MAPK9 MAPT MAX MDM2 MED1 MIF MLH1 MMP1 MMP10 MMP12 MMP13 MMP14 MMP2 MMP3 MMP9 MSRA MT-CO1 MT1E MTOR MXD1 MXI1 MYC NAP1L4 NBN NCOR1 NCOR2 NFE2L1 NFE2L2 NFKB1 NFKB2 NFKBIA NGF NGFR NOG NR3C1 NRG1 NUDT1 PAPPA PARP1 PCK1 PCMT1 PCNA PDGFB PDGFRA PDGFRB PDPK1 PECAM1 PEX5 PGF PIGF PIK3CA PIK3CB PIK3R1 PIN1 PLAT PLAU PLAUR PLCG2 PMCH PML POLA1 POLB POLD1 POLG PON1 POU1F1 PPARA PPARG PPARGC1A PPM1D PPP1CA PRDX1 PRKCA PRKCD PRKDC PROP1 PSEN1 PTBP1 PTEN PTGER2 PTGES PTGS2 PTK2 PTK2B PTPN1 PTPN11 PYCR1 RAD51 RAD52 RAE1 RB1 RECQL4 RELA RET RGN RICTOR RPA1 RPS6KA5 S100B SCAMP4 SDHC SELPLG SEMA3F SERPINB4 SERPINE1 SERPINE2 SHC1 SIN3A SIRT1 SIRT3 SIRT6 SIRT7 SLC13A1 SNCG SOCS2 SOD1 SOD2 SP1 SPP1 SPRTN SPX SQSTM1 SST SSTR3 STAT3 STAT5A STAT5B STK11 STUB1 SUMO1 SUN1 TAF1 TBP TCF3 TERF1 TERF2 TERT TFAP2A TFDP1 TGFB1 TIMP2 TNF TNFRSF10C TNFRSF11B TNFRSF1A TNFRSF1B TOP1 TOP2A TOP2B TOP3B TP53 TP53BP1 TP63 TP73 TPP2 TRAP1 TRPV1 TUBGCP2 TXN UBB UBE2I UCHL1 UCP1 UCP2 UCP3 VCP VEGFA VEGFC VGF WNT16 WNT2 WRN XPA XRCC5 XRCC6 YWHAZ ZMPSTE24

Column: Table1.XLSX-Table_S4-Table_S4_Differentially_expressed_genes_in_cardiomyocyte_senescence
Genes (37): ABL1 ADCY5 BCL2 CDKN1A CLU CTSB EEF1A1 FGFR1 FOXO1 FOXO3 GHR GPX4 GSK3B GSTP1 HMGB2 HSPA1A HSPA1B HSPA8 IGF1R IGFBP5 INSR JAK2 JUND MAP3K5 MAPK8 NFE2L1 NFKBIA NR3C1 PIK3R1 PPARGC1A PRKCA PTK2 RICTOR SOD1 SOD2 TXN VEGFA

Column: Table1.XLSX-Table_S5-Table_S5_TSMR_analysis_on_the_causal_effect_of_DEG_SRGs_on_HF_HERMES
Genes (10): CDKN1A EEF1A1 GSK3B HSPA1B MAP3K5 NR3C1 PIK3R1 PPARGC1A RICTOR VEGFA

Column: Table1.XLSX-Table_S6-Table_S6_TSMR_analysis_on_the_causal_effect_of_DEG_SRGs_on_HF_FinnGen
Genes (29): ABL1 BCL2 CDKN1A CLU EEF1A1 FGFR1 FOXO1 GPX4 GSK3B GSTP1 HSPA1B HSPA8 IGF1R INSR JAK2 JUND MAP3K5 MAPK8 NFE2L1 NFKBIA NR3C1 PIK3R1 PPARGC1A PRKCA PTK2 RICTOR SOD1 TXN VEGFA

Column: Table1.XLSX-Table_S10-Table_S10_SMR_results_of_the_association_between_cis-eQTL_of_SRGs_and_HF_outcomes; Table1.XLSX-Table_S10-Unnamed_2
Genes (5): BCL2 CDKN1A HMGB2 NFE2L1 PPARGC1A

Column: Table1.XLSX-Table_S11-Unnamed_2
Genes (6): ADCY5 CDKN1A EGR1 MAP3K5 NR3C1 PRKCA

Column: Table1.XLSX-Table_S14-Unnamed_2
Genes (17): BCL2 CDKN1A EEF1A1 FGFR1 FOXO1 HSP90AA1 HSPA1A HSPA1B HSPA1L IGF1R INSR MAP3K5 PIK3R1 PPARGC1A PRKCA PTK2 WDR20

Column: Table1.XLSX-Table_S14-Table_S14_SMR_analysis_from_mQTL_to_eQTL; Table1.XLSX-Table_S14-Unnamed_6
Genes (14): BCL2 CDKN1A EEF1A1 FGFR1 FOXO1 HSP90AA1 HSPA1A IGF1R INSR MAP3K5 PIK3R1 PPARGC1A PRKCA PTK2
